Source: Rummagene, which extracts columns of genes from supplementary tables. Genes are given as human symbols even where the study used another organism, and not in the table's order.

Genes (15): ACYP1, CCNB1, CDKN2C, CENPK, DEPDC1, FANCD2, GINS1, GJC1, ITGB3BP, MCM8, NDC80, NUF2, PIK3IP1, PLK4, SMC4
Column: cancers-16-03263.nxml-Table_1-Gene

Paper: PMC11476064
